Paper: PMC2749870
Source: Rummagene, which extracts columns of genes from supplementary tables. Genes are given as human symbols even where the study used another organism, and not in the table's order.

Column: 1471-2407-9-321.nxml--Gene_Symbol
Caption: Control siRNA were selected for microarray expression analysis employing the Human Genome U133 Plus **2**  Annotated genes with decreased expression in BON1 cells transfected with siRNA to ASCL1FAM87ADKFZP761C1711GABRA1GUSBP1TncRNALOC728411TTLL5EBF1VPS13CRNF12ASCL1*SORBS2ERBB4FLJ38379TCF12PGM5RIT1ZCCHC7LOC730168CFLARC11orf80CCAR1FAM81BFLJ25770LOC730390ZFAND6LOC728555GRAMD3CBFA2T2ZNF638LOC728678CLCN5ANXA13RP11-506K6.3FLJ23556PFAAP5PCDHGA4LOC145474IFIT1DKFZp547E087TXNIPCDC14BRUFY2KLHL28MBNL2LOC730496PRKAA1NR5A2LOC388743PTPN13RASAL2LOC730258ZNF518SCNN1ACTAGE5LOC440895PELI1FAM98ABRWD2C20orf74MALAT1RTN4LOC654342CYorf15BSMOC2CAPN2HEL308PDCD6LOC285147TFF3RIMBP2C10orf93SUCNR1LOC151878LRRFIP1ADAM12GARTPLGLB1/2RETPOLQKIAA1632ADAM28MSI2JMJD1CDSTNT5ELYSTSYKDLG1RASSF6TRA2AUBE2D3TMEM46INADLTTC30ASNAP25PRO2852MLLT3RBM6PPP2R5CGOPCLAMA4SFRS15KIF13ACLASP2MMAAC1orf192hCG_2003663SMOC1REV3LSMAD1TWF1FBXO9
Genes (84): ADAM12, ADAM28, ANXA13, CAPN2, CBFA2T2, CCAR1, CDC14B, CFAP126, CFAP46, CFLAR, CLASP2, CLCN5, DLG1, DST, EBF1, EPG5, ERBB4, FAM81B, FBXO9, GABRA1, GART, GOPC, GRAMD2B, HELQ, IFIT1, IFT70A, JMJD1C, KIF13A, KLHL28, LAMA4, LRRFIP1, LYST, MBNL2, MIA2, MLLT3, MMAA, MSI2, N4BP2L2, NR5A2, NT5E, PATJ, PCDHGA4, PDCD6, PELI1, PGM5, POLQ, PPP2R5C, PRKAA1, PTPN13, RALGAPA2, RASAL2, RASSF6, RBM6, RET, REV3L, RIMBP2, RIT1, RLIM, RTN4, RUFY2, SCAF4, SCNN1A, SHISA2, SMAD1, SMOC1, SMOC2, SNAP25, SORBS2, SUCNR1, SYK, TCF12, TFF3, TOP6BL, TRA2A, TSLIG3A, TTLL5, TWF1, TXNIP, UBE2D3, VPS13C, ZCCHC7, ZFAND6, ZNF518A, ZNF638
